Paper: PMC8802178
Gene lists read by software from the paper's tables and supplementary files (Rummagene). Names were converted to human gene symbols, whatever the organism studied; row order is not kept.

Column: uxab011_suppl_supplementary_material.docx-1-Target
Caption: The primers for qPCR amplification of the target and housekeeping genes are shown in **Supplementary Table 1**  Click here for additional data file
Genes (20): TIGIT, PTPRC, CD27, B3GAT1, CD69, CD19, CD14, CD28, CCR7, PTGDR2, CD38, IL3RA, CD24, CD274, PECAM1, CD4, NCAM1, CD33, ENTPD1, IL7R

Column: uxab011_suppl_supplementary_material.docx-3-Gene_Symbol
Caption: The primers for qPCR amplification of the target and housekeeping genes are shown in **Supplementary Table 1**  Click here for additional data file
Genes (13): LGALS2, CIITA, UBD, TSPAN11, IP6K3, NR2F2, SELE, TST, EMB, GZMB, CXCL9, S100A6, LSP1
